Paper: PMC12110435
Source: Rummagene, which extracts columns of genes from supplementary tables. Genes are given as human symbols even where the study used another organism, and not in the table's order.

Column: children-12-00536.nxml-Table_1-Gene
Genes (31): NLRP12 LIG1 RNF186 TRIM22 XIAP TMPRSS6 SLC29A3 IKZF2 IL33R NLRP6 IRAK1 SLC26A3 NOX1 ZNF300 IL33 NFKB2 CYBA FCGR2A LRBA NOD2 DUOX2 IL10RA STXBP3 MEFV TRAF3 DOCK8 SLC9A3 MYO5B NFAT5 SLC37A4 NLRP2
